Paper: PMC10657656
Source: Rummagene, which extracts columns of genes from supplementary tables. Genes are given as human symbols even where the study used another organism, and not in the table's order.

Column: wor-76-wor220681.nxml--Search_number
Caption: towards the aim of this review. The search strategy is presented in detail in **Tables 1**  Search strategy CINAHL 2022-06-08S1S2S3S4S5S6S7S8S9S10S11S12S13S14S15S16S17S18S19S20S21S22S23S24S25S26
Genes (13): RPS19, RPS25, RPS16, RPS13, RPS20, RPS17, RPS24, RPS5, RPS18, RPS15, RPS21, RPS23, PSMD1
